Gene lists read by software from the paper's tables and supplementary files (Rummagene). Names were converted to human gene symbols, whatever the organism studied; row order is not kept.

Genes (31): CCR7, CCR8, CD3E, CD68, CD79A, CD8B, CEACAM8, CTLA4, GZMB, HLA-DPA1, HLA-DQB1, HLA-DRA, IL13, IL17A, IL21, IRF5, KIR2DL3, KIR2DL4, KIR2DS4, KIR3DL1, KIR3DL2, KIR3DL3, LAG3, MS4A4A, STAT1, STAT4, STAT5A, STAT5B, STAT6, STIM1, VSIG4
Column: fmolb-08-799651.nxml--Description
Caption: Moreover, we found that KIFC1 was positively co-expressed with these immune checkpoints, except SIGLEC15 (**Table 2**)  Correlation of KIFC1 with immune checkpoints in LIHCTIGITCD274HAVCR2PDCD1LG2SIGLEC15LAG3CTLA4PDCD1

Genes (8): CD274, CTLA4, HAVCR2, LAG3, PDCD1, PDCD1LG2, SIGLEC15, TIGIT
Column: fmolb-08-799651.nxml--Genes

Paper: PMC8802309
